Paper: PMC10765757 (part 3 of 4)
Gene lists read by software from the paper's tables and supplementary files (Rummagene). Names were converted to human gene symbols, whatever the organism studied; row order is not kept.

Column: 12974_2023_3002_MOESM7_ESM.xlsx-shared-ortholog_name
Caption: re-processed mouse LPS brain data from our previous publication to match our pig pipeline ([1**7**)  Additional file 7: Table S6. Differentially expressed genes between mouse and pig brains following LPS challenge reveal oppositely expressed genes between species. Inference to determine if genes are consistently up or downregulated among the pig and mouse species challenged with LPS compared to saline controls. To compare which differentially expressed genes are shared or unique between pig and mouse, the gene ids were first converted to human gene symbols following gprofiler2 gorth function (see Materials and methods)
Genes (248): IRAK2, KANK3, AKAP12, BCL3, CXCL9, ARID5A, CCL2, KDM6B, NFKBIA, PLEKHG1, SPSB1, PHLPP2, HIVEP2, SLC6A1, GPR4, CXCL10, OAS2, CLEC3B, LAMP5, VEGFA, TMEM204, RSAD2, PSD2, CAMSAP2, TRIM21, RND1, MAP3K8, LRRC32, MAST4, RNF213, ARC, A4GALT, EGR1, ARHGEF3, COPZ2, LMCD1, MASP2, EMILIN2, CSF3, BACE2, STARD8, KCNK3, EPHA10, NT5C3A, CAVIN2, IER5, ZFP36, TGM2, DDX3X, ICAM1, FABP7, PLAUR, IFIT2, SNIP1, ISG15, FOS, CD93, SOX18, TIMP1, IRF1, CASP7, PFKFB3, SLC45A4, ALPL, OSMR, ACE, KLHDC8B, ERRFI1, PMAIP1, MTCL1, ESAM, TCIM, MFSD2A, TCF7, HR, HSPA12B, DDIT4L, NR4A3, PML, PGGHG, PIM1, CDKN1A, SPATA2L, SLC38A5, TMSB4X, DEPP1, SDC4, BCOR, CABP7, TAP1, RNF122, HLA-DQB2, EPHB4, JDP2, ADAP2, CCNL1, TRAFD1, ADAMTS1, HERC6, SLCO2B1, FOSB, B3GNT3, RELB, NFKBIZ, EGFL8, CSRNP1, TRIM47, EGR2, NYNRIN, ODC1, EVC, NFKB2, PVR, NES, ADAMTS4, CTSZ, SPRY2, CYYR1, B4GALT1, CSF1, CGNL1, IL4R, ARAP3, UBE2G2, SLC24A4, DNAJB1, TIE1, SLC20A1, F3, NUB1, CCDC134, TIGAR, TMEM184B, MAFF, HMGB2, RNF144B, PDGFRA, SLC6A20, SOCS3, CIRSR, CMPK2, CTHRC1, SOD2, PLAT, PREX1, FKBP4, TM4SF1, ABCB1, NFYA, SEMA7A, IER3, RELL1, FAM20C, GADD45A, ADAMTS9, TEK, DUSP5, GPX3, PARP14, TCF7L2, GCNT2, FGFR3, CD320, CEBPB, FOSL1, ID1, SCRT2, ITM2A, GATA2, SP1, BCL7C, TGFB3, OCLN, SERINC2, SLC1A5, NKAP, HLA-DQB1, VWF, SPRY4, ARL5B, RBP1, EMP1, VCAM1, UVRAG, YBX3, PTPN1, FRY, CCN1, USP18, SOX13, USHBP1, PDE4B, SLC41A1, FOXF2, SLCO4A1, SLC7A5, DDC, BST2, RIGI, EGR3, MAPKAPK2, GRAMD2A, DEGS2, PODXL, GRAMD1A, CEMIP2, TUBB6, RELT, PLEKHA8, CSPG4, ZMAT1, SEMA3G, CD248, CD274, TRIP10, TEAD3, RHOJ, OAS1, CTDSP1, GADD45B, SLC39A14, ADM, MAOA, SENP3, XBP1, MOB3C, NAB2, SBNO2, SLC27A3, SUSD6, TIFA, ETS2, ZNFX1, ISG20, RIPK1, PIM3, PTGS2, MIDN, CXCL16, TST, ZC3H12A, LRATD2, LITAF, VASH2, BATF2, ZBP1, JUNB, SRARP

Column: 12974_2023_3002_MOESM7_ESM.xlsx-DE_uniqueToPig-ortholog_name
Genes (108): SLC26A11, TNFAIP1, NFIL3, ANK1, SCRT1, NOCT, HMGN3, HDAC4, CD34, JMJD6, ZIC2, SNRPF, STARD13, RO60, FOSL2, MDK, OSBP2, SFRP2, DLK1, BHLHE40, RIPK2, HS6ST3, CACNA1I, PLAGL2, MXD1, CARD10, SIK1, SERINC5, OSBPL3, ACSL5, KANSL1, PCDH17, MFNG, HSCB, DLST, TCIRG1, LSR, KLHL13, SHD, PCBD1, NR1D1, ARHGAP27, TIAM2, ANP32E, USPL1, HS6ST2, PPDPF, TRIB1, ZSWIM4, DNAJA4, CHAC1, EFCC1, KHDC4, NFKB1, SELENOI, TRIM26, SNX22, PPM1D, TMOD3, RUNDC1, PNKD, SERTAD1, VIM, STIP1, PLK2, PDK3, PEX10, RAMP2, PLOD1, ARHGAP25, SUSD4, HSPH1, SEMA3F, ADGRF5, RNF19B, RDH10, INTS7, NPR1, ADGRL4, SERPINB9, ITGA6, BMAL1, NFKBIE, ZNF791, HSPA9, KCNS3, AEN, DCUN1D3, APCDD1, PGM2, ATP1A1, HSPA5, SCN2B, RMC1, SEMA4C, CD83, TRAF2, PLOD3, EID2, TMEM132A, ZFP64, PEG3, GJA4, OLFM3, PPRC1, SLC25A25, GZMM, COX10

Column: 12974_2023_3002_MOESM6_ESM.xlsx-Brain-gene_name
Caption: brain dataset, we also performed isoform-level differential expression analyses in the kidney and observed 1**6**  Additional file 6: Table S5. Isoforms of the same protein-coding gene show opposite expression patterns. Showing results for when there are at least two isoforms for a gene and one isoform is reportedly upregulated (log2FC > 0 & adjusted-p < 0.05), while at least one other isoform is reportedly downregulated (log2FC < 0 & adjusted-p < 0.05)
Genes (8): PSMC3, ARMC8, ADK, BANF2, ITSN1, TSC2, SELENBP1, CD28

Column: 12974_2023_3002_MOESM6_ESM.xlsx-Kidney-gene_name
Genes (21): SLC33A1, ANKS1A, PDCD6, ENPP1, PDE1A, SLC30A6, BRD4, PLCL1, VMP1, ARHGEF1, IFT81, WWP2, NCOR1, IFT56, OTUD6B, TLN2, HSPH1, FHIP2A, C19orf47, OCRL, RBPJ

Column: 12974_2023_3002_MOESM6_ESM.xlsx-Blood-gene_name
Genes (84): PEX11A, CUX1, EHHADH, ASXL2, CANX, NUP155, OGDH, ANXA6, EWSR1, TOMM40L, SF1, TENT2, GSE1, ABCB7, NELFE, LARP1B, ARF6, SLC25A36, CYFIP1, MCCC1, SLC14A1, PPIG, MAU2, SUN1, TNNI1, PEX16, MTMR3, SLC25A6, YLPM1, CPEB4, UTP6, NDRG4, USF2, AP3M2, PODXL2, RBM39, RBL1, CEP128, MAP3K13, AMN1, LIPG, RAD23B, WDR37, B4GALT6, TRMO, FLNB, BTAF1, G3BP1, PLEKHA1, XPO1, SLTM, GPR161, RPRD2, AGO3, CCR2, TMPPE, CATSPERG, NIFK, NAA35, EXOSC2, TEX10, SMC4, B3GLCT, HDGFL3, ACAD11, PPP2R1B, DDI2, ATP1A1, SRSF1, LRP10, CCT3, UBE3A, ICAM2, PNPT1, RALY, ANKRD28, EVI5, ARID1A, PHC1, CNOT6, ACAT1, PCMTD1, ARHGEF10L, ENOPH1

Column: 12974_2023_3002_MOESM9_ESM.xlsx-shared_and_unique_DEGs-shared_down
Caption: more differential expressed genes (DEGs) in the kidney (2555 DEGs) than in the brain (56**9**)  Additional file 9: Table S8. Differentially expressed genes shared and unique among the brain, kidney, and blood. Differentially expressed genes, adjusted p < 0.05, which are shared and unique among the brain, kidney, and blood following LPS challenge. Showing results for the samples were processed following the star/limma-voom pipeline
Genes (9): TRAF3IP3, MFNG, ARHGAP25, CTDSP1, B3GNT3, FLI1, ARAP3, VIM, RAMP2

Column: 12974_2023_3002_MOESM9_ESM.xlsx-shared_and_unique_DEGs-kidney_brain_down
Genes (24): ESAM, KLHDC8B, USHBP1, TMEM204, NOTCH4, ARHGAP27, TEK, SOX18, ADGRL4, TBX1, CYYR1, NES, CAVIN2, ID1, CD93, GATA2, HSPA12B, SOX13, KANK3, CD34, SERPINB9, BEX1, CLEC3B, COPZ2

Column: 12974_2023_3002_MOESM9_ESM.xlsx-shared_and_unique_DEGs-blood_brain_down
Genes (10): ITPR3, TMSB4X, KLHL13, LEF1, HMGN3, PGGHG, SLC43A3, TIFAB, CTSZ, RASAL3

Column: 12974_2023_3002_MOESM9_ESM.xlsx-shared_and_unique_DEGs-blood_kidney_down
Genes (127): ACTR1B, LFNG, ZBTB7B, TBXA2R, TWF2, ABCA2, NPRL2, ST3GAL2, DOK1, FCSK, DUSP7, NAGLU, CDAN1, IKZF5, ACVRL1, CSF1R, RXRA, CEP250, HSDL1, SGK1, ARRB2, ADAM28, MTFR1L, SH3BP5, HDAC10, CFD, ERG28, LAPTM5, PLXND1, TMC6, LYSMD4, OTULINL, MRC2, NICN1, EID1, ZNF362, RARA, DRC4, ERCC6L2, VPS26C, CIRBP, ZNF512B, PRKAG2, ADPRH, GPANK1, MS4A2, RNASE6, MTG2, CCL14, RGS10, TRUB2, CMC4, STAB1, SIPA1, ZXDC, C19orf25, TCAF1, SFXN2, PXN, CALHM2, GSN, CCDC87, PPM1M, RAB11FIP4, TRAPPC11, STX10, INPPL1, MAP4K2, XPC, PDLIM2, RNF125, ELMOD3, HPS1, KIAA0930, EHMT2, APPL2, MTHFR, TK2, CENPB, ZFP62, SPHK2, PCMTD2, OARD1, FUOM, UAP1L1, TELO2, ARHGAP45, MAEA, CYBRD1, PDCL, ADA2, KLHL20, CD163, GVQW3, BORCS6, ZNF512, GORASP1, ZNF346, XYLT2, RCSD1, TBC1D24, RAB31, SLC6A6, KDM4B, RCAN3, RNASEH2A, ZDHHC7, MRC1, NPHP3, NBEAL2, SIRT3, CCDC125, DHX29, FAM117B, C8orf82, IFFO1, PLCD1, FANCE, FBXL4, MTMR4, MPEG1, PECAM1, FAM219B, ZNF652, SPAG7, ADORA3, DRC2

Column: 12974_2023_3002_MOESM9_ESM.xlsx-shared_and_unique_DEGs-blood_down
Genes (932): ADAM10, IDH1, ENOSF1, DISC1, PLD4, MKNK1, ZFR2, COPG2, APC, CCDC71, HDGFL2, XRCC1, ITGB7, PLXNC1, HDAC5, ZNF511, GPI, CSNK1E, TRAPPC2L, GNAI2, CYBB, PTPRJ, NDST2, CDK5RAP3, PGK1, CDADC1, DSN1, C2CD2L, DEF6, FCGRT, ZNF7, RBSN, FAM149B1, PTTG1IP, NCF2, SNRPG, MTCH1, MYADM, GAA, FUCA1, SPPL2B, GALNT1, MBTPS1, TTLL3, CNNM3, ST3GAL6, CSK, TPP1, CDC42, BCKDHA, CHST3, TMEM87A, CD1B, STRADA, ELAC1, RNF215, ANGPT2, C5AR1, SPIN1, TYROBP, P4HB, NIPA2, JUP, CHTF18, FMNL1, ABCD1, CACNA2D4, DOP1B, TSR2, SH3BP1, APH1A, POLG2, FGL2, ATP6V1E2, SSH1, NCLN, DYNLT3, NUMB, GPCPD1, ZNF641, LYZ, ANXA11, PACS2, LAT2, ARRB1, TXNDC11, ZNF789, TBC1D2B, SERINC3, C6orf89, AGL, MEDAG, TBC1D10B, SMAD2, RNF13, ZNF3, ZNF609, CTDSP2, GEMIN7, EPHA1, ITGAL, CACNG6, PLEKHO2, ZBED5, ATXN7L3B, RAB4A, SLC25A4, SGCA, SPINT2, DGKZ, SSR1, OSBPL2, MPND, UTP11, PDIA5, CDK14, KIAA0513, PRKCD, CYB561D1, ITGB2, SEMA4F, MSN, SCAMP2, KIF1B, ZNF467, S100A6, GTF3C1, TSEN34, RNF39, TXNIP, ACER3, RTL6, SFXN1, MARCKS, RBKS, GNAI3, NCOR2, SLC8A1, FBXO25, LAT, NPC2, SLC38A10, PSAP, LAMP1, NADSYN1, S1PR4, TMEM42, EPHX2, FBXL3, DDRGK1, ARHGAP4, MYO1E, TKFC, BMX, CADM1, NAGK, CAP1, MILR1, LENG8, PDZD4, SNX18, ASH2L, SDHC, NUMA1, TMEM144, NUDT3, GAS7, ACP2, ZNF333, RBPJ, UNC13D, CIB1, DAGLB, RIPOR2, NRIP1, FKBP15, MLX, ERMARD, ID2, NRP2, TLR8, CDS2, PIP4K2B, NLRC3, KLC4, DYNC1I2, BZW1, DAPK1, LBR, RAB11FIP5, RNH1, CNPY3, NAGA, GNAT3, MYL12B, SLC46A1, PLA2G15, CD22, PPP2R5D, NDUFS2, IARS2, COPB2, RPRD1A, ST8SIA1, TECPR2, ARID3A, CYRIA, MTSS1, CD52, NECAP2, TBC1D10C, RNF149, KHDRBS1, IDS, DCTN2, CCM2, C22orf39, REEP5, RPUSD1, GMIP, NOTCH2, GIGYF1, GAB2, CMKLR1, ATRAID, CHID1, SASH3, SIRPB2, MTERF1, LEPROT, KCNQ1, F8, OS9, COQ8B, ARHGEF1, ARSA, LPAR6, DDHD2, DPYSL2, DNASE1L1, ARL10, RNASEK, FCMR, CCDC47, AQP3, TNFRSF19, MANBA, MIGA2, SELL, SLC7A7, TOP3B, PEX5, SLC44A1, PGGT1B, CD37, BAG4, CTSF, PODN, ETV1, AMPD3, MESD, CHAF1A, GLUD1, PPIB, PLCB2, CREB3L2, ST6GAL1, TIPE2, CHMP3, ANKRD11, VPS39, PIK3CG, BCL2L2, RAB11FIP2, CCDC88A, CA13, MACROH2A1, MYO1F, ARFGEF2, ZNF276, STIMATE, TMEM164, CLN6, TAS1R1, MGAT4B, GNAQ, CAPN2, TPM3, DLAT, PPP1R3E, MRPL41, FNIP1, NDUFAF3, USP22, ASB9, BLMH, NACC2, ARGLU1, LRMDA, INPP4A, H6PD, NADK, TSPAN13, RAB20, PYGL, YWHAB, SERPINB8, ACADS, SLC16A3, PKD1, TTYH3, PDCD4, ELK3, KBTBD11, KCP, STXBP2, TTLL7, SLC35C1, KIF13A, STK11IP, SLC9A1, DHCR24, TECPR1, DCAF15, APBA1, MIIP, HIP1, PDK1, TNFRSF11A, ARPC2, C12orf75, MDH2, ERC1, ATG7, DLG4, SMIM35, RAB37, CYFIP1, DYNLT1, BRPF1, VPS9D1, CASP9, MFSD6, LAMTOR1, DYNC1LI2, TMEM50B, OBSCN, APBB1IP, TRPM2, GAB3, SLC39A11, CC2D1B, MTCP1, ATP5F1A, SCPEP1, RAB7A, GPR68, MED16, LYPLA1, DCXR, FZD4, GNPTAB, CAPN10, ARSD, NLRP12, RASGRP3, ZFYVE16, ZMIZ2, FAM219A, SPECC1L, NUS1, MRTFB, ARHGEF39, TNS3, BNIP2, NT5DC1, TOR1B, PITPNM1, PKM, DBNL, ENTPD1, ROCK1, PGAM1, NXPE3, RARG, ATP6AP2, PSTPIP1, PLEKHG3, RAB32, GPR107, SMG9, CARD9, USP3, TENT5A, FBXO45, SLC25A3, MTMR10, TLR10, KLF13, TLR6, GRB2, FN1, GMPPB, C14orf93, FBXO17, MSANTD4, DOCK8, ADD3, DNAJC30, SNAP29, F5, ESD, PADI2, GCDH, BIN2, FKBP2, CORO7, RGS14, MAN1C1, COLGALT1, PNPO, CAPG, NNT, ASPSCR1, ZNF629, NAPRT, ZDHHC9, PLD2, MB21D2, SNX17, ARHGAP35, KLHL18, TOE1, CAPN3, BPNT1, MAML3, YIPF1, PRAM1, DNPH1, GSDMD, FGR, BCL11B, POLR3F, KCNA6, KCNK13, COQ4, EXOC1, CCDC93, SLC36A1, RGP1, CDC50A, CORO1A, MAP3K1, GUSB, RNF214, ECM1, LYST, ANPEP, ATP6V1B2, RMND5B, FHIP1B, CSF3R, PPFIA4, LONP2, ATP5F1D, ARMCX5, CAMK2G, F13A1, RNF130, RBM47, PTPRE, B3GAT3, HNRNPLL, RAB3A, PPT1, ECHS1, CERS5, RHOQ, HK3, IQCE, SKIC2, ABR, MTDH, SLC35D2, TEX261, VAT1, NAV1, TANGO2, DOCK11, MLXIP, PLEKHO1, SPI1, CD27, TMED4, NUDT1, TGFBI, C6orf120, DTX4, RIC8B, CDC5L, HOMER3, TIAM1, ATP13A2, ARHGAP30, CERT1, CDC42SE1, TMCO1, ZNF22, MAN2A2, ALOX5AP, DOCK4, CERS2, MBP, NDUFB10, CUEDC2, SOWAHD, FAM217B, KATNIP, NQO2, STARD3, LTBP1, TTC38, THOP1, GGA1, SH3GLB2, DNMT3B, TMEM97, CTSS, INPP5A, PABPN1, EIF1AX, ACTR2, CCDC57, FPGS, SMARCA4, TNPO1, P2RY2, IRS2, RASGRP4, CHST15, HEXA, EPB41L2, CNR2, PPM1H, FLT3, SLC29A3, CEP85, KCTD12, ECE1, FOXP1, FSD1L, TMEM47, PLBD1, RBM12B, ZNF251, STK38, GHDC, TENM4, OSGEPL1, RUFY1, CABIN1, PITPNA, PTPRO, BRCC3, TMEM43, AKAP17A, ARHGDIA, HMGN4, FKBP11, CHPF2, DSC2, ZNF655, BTBD1, DUS2, POLG, FAAP20, SLC12A6, ZDHHC16, USP5, INPP5F, OAZ2, SETD1B, WDFY3, RASSF2, TSPAN12, VPS11, OSBPL11, ABHD12, RGS19, RETSAT, NIN, RIPOR1, ANTXR2, DCLRE1C, ASAH1, ARPC3, GYS1, SERPINB10, GFPT1, HNRNPA1, SEMA4A, PTPN6, ATRN, TRAM2, GSTA4, PPP1R21, CD84, PHF12, KDM5B, RASGRP2, GPAT4, ATOSA, VASP, SMUG1, MCMBP, ITGB1, TMCC1, SUN2, SIT1, RBL2, FES, BHLHE41, GIT2, HOMEZ, ZNF414, CPT2, DNAJC16, RIC8A, LMF2, HDAC1, TNRC18, CRYBG3, GIMAP4, AKR7A2, RAB1A, TMCO4, DHX34, RPS6KA1, ANKRD13A, SEPTIN1, ARL5A, GRN, MICAL1, C13orf46, CPT1A, LYPLA2, PARVG, ANXA5, PAQR5, TMEM109, PSD3, ACP5, ST8SIA4, BORCS8, MAP2K7, SLC25A35, ABCC5, SRPRB, ACSS2, DENND4B, FGD3, MYCN, CRACDL, HCN3, MAP3K6, PLA2G4A, NKD2, IL16, ALG5, MFSD1, CCPG1, ARAP1, GIPC3, ALKBH7, SLC11A1, AKT1, DAGLA, CSNK2A2, ITGA4, HACD2, DGKD, USP21, ARHGAP9, TTYH2, QPCT, CCDC69, NLRX1, SELENON, UNC119, PCCB, WDR81, ANXA4, WDR45B, KHK, HCLS1, GMFG, PLEKHM1, LRRC25, ADAMTSL4, MAP3K11, NFIC, ALDH1L2, BIN1, IL10RA, SUGP2, TRAPPC6A, MAPKAPK3, ASAP3, TAX1BP3, VLDLR, HHEX, RFLNB, TMC8, ARHGEF40, ATP6AP1, TLE3, DHRS9, GNB4, PDPR, SRC, EIF2AK3, AIF1, GPRC5C, ARL6IP4, ACAA2, COG2, PTX4, RNPEP, ECI2, SNX29, RASSF3, LRPAP1, TGFBR1, CD164, RND2, DGKA, POLM, CCR1, FLOT1, CROCC, MEF2C, CAMTA2, SLC46A3, ADAP1, SRP19, SGK3, AAK1, PPP1CA, TBXAS1, CHP1, GAPT, TMEM86A, PALM, SLC9A8, HNMT, PLEKHM3, NLRP3, FHIP2B, PKIB, ZDHHC3, DCTPP1, NEK6, PFKFB4, MYOF, VRK3, TMEM233, PPM1F, EXOSC10, DENND1C, ASB7, TAB1, MINK1, ADAM15, TRIM35, PRPF40B, PHETA1, TLN1, PLBD2, HPS3, MAP3K3, XRCC5, PCGF3, LZTR1, GMEB1, MRTFA, BLVRA, DHRS7, MYO18A, MVP, RENBP, TMEM170B, TTC13, NIT2, PKN1, PLA2R1, RPS6KA3, ABRACL, SREK1IP1, DNM2, ACBD6, HVCN1, CD63, SPOPL, SEC11A, TRAP1, OSTF1, ING1, HYI, CMBL, KIF26B, SYTL1, KIF16B, PTPN7, SLC12A9, DEF8, NRROS, RAB4B, VPS26B, ANXA1, FKRP, FKBP5, MCM3AP, IFT38, OGFRL1, ALDH4A1, IRF5, PRPF31, LSP1, ARHGEF18, SLC49A3, CTSD, GGCX, CYSLTR2, TPCN2, DOK3, PPM1L, AHR, CD4, NOX1, THRA, CCDC33, BORCS7, LRRK2, DCP1B, EXD1, UNC50, GALK1, CLCN7, ELMO1, PSTPIP2, MITF, DOCK1, EXOC6, FCHO1, FHL3, SEMA4B, MBD4, ITGAM, ARHGAP1, IQGAP2, KLHDC2, ANO8, ZNF384, IQGAP1, SLC25A24, KLHL9, ZBTB34, XRCC3, NSMF, MBOAT7, FAM135A, PELI3, FNBP1, ADAM19, ETFA, CCR2, RABAC1, EVI5L, BBS4, CASP1, FLOT2, LCP2, VCAN, CHMP1A, FGD4, COP1, ATXN3L, MEF2A, RASA3, CCDC12, RELCH, WNT5B, DEPTOR, NDUFS3, SGSH, ZBTB14, C9orf72, NAALADL1, C11orf68, ARHGEF11, DVL3, CD1D, PGAP3, NAV3, GLCE, KIFC2, TOM1L2, RFFL, OSBPL7, SEC14L2, THAP8, PTAFR, MNT, CST3, XCR1, NISCH, EXPH5, MSL3, IGSF9B, NCF4, NPR3, SEPTIN9, ZNF768, ARL6IP5, CTNNB1, CFL1, PGD, FIG4, AMDHD2, CALM2, SLC46A2, KDM1A

Column: 12974_2023_3002_MOESM9_ESM.xlsx-shared_and_unique_DEGs-kidney_down
Genes (465): SEPTIN5, CTTNBP2, MFAP2, CXXC1, RGL2, MGAT3, GPRC5D, SMTN, RNF144A, SAMD11, ALDH8A1, ZMYM6, FRS3, MAP3K12, NR2F1, VMA22, LTBP4, SLC48A1, RGS18, ZNF395, TMED1, RPS6KA2, KRABD3, CAVIN3, GDF7, AP5S1, JAM3, KLF2, NDRG2, WIPI1, MEIS1, HRCT1, SMO, SLC22A12, ZNF770, VMAC, GTF2I, ABCA6, VPS37D, FIGN, FBLN5, FZD7, ANKS1A, ST6GALNAC2, DDN, RRAGA, ID3, C2orf81, ANKRD39, DDAH2, VSIG4, ENPP4, AGTR1, NGEF, ZNF526, TGFB1I1, CDC16, XPA, ZNF503, FRMD1, PJA1, B4GAT1, PXDN, CASKIN2, MTMR7, WRAP73, CORO2B, USP20, CCNF, ADPRS, ADRA2B, GLI1, WDR6, BEND5, ARFGAP2, FPGT, LAYN, PID1, DUSP28, ARHGAP24, NTF3, NHERF2, PPOX, UPF3A, ARHGAP22, NOSTRIN, LHX1, FEN1, UBR7, C1orf174, DNASE1L3, EVA1B, OBSL1, TMEM219, CSGALNACT1, KCND3, NRIP2, C1orf198, ZBTB47, THSD1, G6PC1, PTH1R, HJURP, FN3KRP, RFC5, MRGPRF, ARHGEF15, MGP, CSRP1, VAMP2, RAB30, SMCO3, CX3CR1, ZFPL1, DNLZ, COA4, MPLKIP, HAO2, EXOC3L2, CHML, DOK4, GAL3ST4, P2RY8, ABCA9, ANAPC16, DACT1, RIOX1, CBX8, ULK3, LAMB2, FAM161B, MBLAC1, SLC4A3, NUDT19, ANKRD46, TEF, CCDC51, LRIG3, TNS1, PYCR3, ALDH1B1, NFATC1, ADCY5, PMM1, CRIP2, CSDC2, TRIM32, TULP3, ACOX2, DHX16, KDR, THNSL1, INKA1, TP53I13, PIAS3, SCRN1, SPSB3, H1-0, OGN, EFNB2, PPARGC1A, SNTA1, TSPYL4, RANGRF, MCF2L, F2R, LZTS3, KBTBD6, HOXA11, LRRK1, CDR2L, WTIP, FHL1, EGLN1, CHST14, HES1, POLR3H, SMAD6, SMLR1, ZNF638, POC5, ZNF786, TMEM80, FRMD3, CLEC11A, USP2, BRD3, NET1, NEK7, SFRP4, SPART, FMO5, SHE, CEP19, SLC24A3, CCM2L, DDX42, TRIM13, TYRO3, ASB13, ARHGEF6, PRMT6, IPO8, MYCBP, ZKSCAN2, LOX, ZC2HC1C, TMEM150A, NDRG3, RUSC2, WDR54, TLCD2, EPB41L5, ZNF366, KLHL22, SESN1, NXPH3, HECW1, SH3TC2, RNF187, TAS1R3, SH2D3C, RRAGD, TRPM3, NHERF4, MCRIP2, SPAAR, FAM174B, SLC2A10, TRIM62, IGFBP5, TRIM50, EXOC8, CYTH3, SOX12, HOXD9, SLC26A1, LGALSL, ENG, GPR34, FIBIN, COL1A2, SKP2, ZNF232, AHCYL2, CNN2, FLT4, AGFG2, PITPNM2, IQCC, KCNMB4, EXOSC6, CCND1, MGRN1, LDB1, P2RX7, MTHFD1, PRPSAP1, TFDP1, PTPRB, CBX6, ING2, ZCCHC24, MLYCD, PCDH12, RCOR2, MYLK, PRR5L, TARBP1, UPP2, OSBPL5, ITGA8, DNAAF11, VWA1, SLC25A10, CDC23, PIP4P1, KLF15, ZNF84, RGS9BP, TSPYL5, PDE2A, ABHD8, EML1, ATP23, EMCN, SPARC, TTC5, DNMT1, POMK, ZDHHC8, SHLD1, SALL2, SNX12, GUCD1, HNF4A, PLCG1, TFAP4, RNF20, NCKAP1L, PRDM11, SPIRE2, ZSWIM1, RECQL5, EFCAB12, RDX, BDH1, CCDC107, SGK2, DYNC2I2, COQ8A, NR2F2, C1QTNF2, UQCC3, PATZ1, RORC, HEYL, PMS2, NIM1K, FGD5, PIK3IP1, PALM3, COL8A2, MTM1, CAVIN1, PLVAP, IL11RA, STRA6, PIK3C2B, HSPA12A, PARP1, PHLDA3, GTF2H4, ARVCF, ELP2, CDKL1, ABHD15, C1orf116, WDR90, SHISAL2A, UQCC5, TRIP6, RAB40C, CLIP3, CCN2, EGFL7, ASB16, HOXC4, PRELP, DIPK2B, AFAP1L1, VEGFB, SLC25A20, LIPT2, DES, CCDC32, LGR4, WRAP53, AJUBA, VSTM4, GALR1, EXOC3L1, NOTCH1, PALS1, ESRP2, EGLN3, P2RY12, ZNF546, ANKZF1, HEATR3, HOXA7, APLNR, MRPL27, PTP4A3, SEPSECS, LPCAT4, PHACTR2, DYSF, SBSPON, RPP25L, TSPAN18, DMRT2, GASK1B, OXSM, SPRYD7, MFSD8, MVD, IRX3, KANK2, NUDT12, PACSIN3, CBFA2T2, SLC25A45, TNS2, SDHAF1, SYDE2, SMTNL2, SCAMP5, PARP2, PLPP1, ENDOG, RWDD2A, PHETA2, DIPK1B, ITGA7, TNFSF12, FUT1, RHOBTB1, FAM81A, ZNF527, HOXC5, PNMA1, DENND6B, LDB2, CACNA1H, RNF152, EPN2, CNNM2, COL1A1, ZNF782, TP53INP1, ACTA2, GLYCTK, ARRDC2, SLC25A34, PDGFRB, MKS1, ARHGDIB, RIMOC1, MAPT, ANKS4B, FGF9, PPARA, ART4, B3GNT9, LMOD1, LIMS2, FABP5, TMEM102, FZD2, ASPA, ACKR5, CAMK1G, RAPGEF3, MEIS2, ISOC2, FBXO40, SNX21, TMEM107, CEP68, SOWAHA, FGF1, MED11, EPDR1, MALL, IFT54, MAST3, DACT3, PDGFD, GMNC, EMID1, RIMKLB, TUBGCP5, PEAR1, MMACHC

Column: 12974_2023_3002_MOESM9_ESM.xlsx-shared_and_unique_DEGs-brain_down
Genes (69): NID2, RNF144B, TMOD3, CYP20A1, TBX3, SEMA3G, TST, CARD10, SFRP2, RBP1, PLP2, ITGA6, TMIGD1, ZIC3, CTHRC1, RO60, EPHB4, CIDEC, STAP1, OCLN, EGFL8, HYAL1, PDGFRA, PCBD1, DEGS2, SLCO2B1, MFSD2A, ADGRF5, TCF7, DDC, APOA1, BCL7C, APCDD1, SLITRK6, ALPL, SPATA2L, MARVELD2, CSPG4, ZMAT1, SLC52A3, OMD, LMCD1, ITM2A, SRARP, ZIC2, HSCB, PCDH17, ACE, CCDC68, FABP7, MDK, CXXC4, AGXT, SNRPF, TMSB10, SLC6A20, MECOM, SLC2A1, CD320, ADAP2, MEGF6, LRATD2, FOXF2, NAALAD2, HMGB2, MYCT1, FOXQ1, GGT5, SERINC5

Column: 12974_2023_3002_MOESM9_ESM.xlsx-shared_and_unique_DEGs-shared_up
Genes (136): CD83, HERC6, YBX3, DNAJA4, CISH, BCL3, NFKBIZ, TAP1, PLK2, HERC5, IL2RA, PDE4B, FOS, RSAD2, RELL1, FOSB, PIM1, IER5, TRAF2, ALAS2, CDKN1A, IL15, RND1, PRDM1, JUNB, CD69, SAMD9, CASP7, MNDA, BAZ1A, STIP1, MOB3C, IFIH1, EPSTI1, TIGAR, NT5C3A, PHF11, AEN, UBD, SIK1, RELB, SELENOI, NFKB1, SERPINE1, CMPK2, ACSL5, MX2, CD40, NFKB2, DDIT3, FKBP4, SBNO2, ODC1, SERINC2, AHSP, NFKBIE, BHLHE40, ETV7, SLC41A1, HSPA8, HSPH1, DDX60, DUSP5, IRF1, MAFF, SENP3, HSPA6, EGR2, JMJD6, TRIM26, CDC25C, IRAK2, SLC39A14, ZC3H12A, HSPA9, MARCHF3, GADD45B, ADM, NUB1, SLC1A5, ISG20, CLIC2, PARP14, ATF7IP2, ZBP1, EGR1, DDX3X, CASP8, ZNFX1, ARL5B, DNAJB1, PLOD3, GBP5, ZBTB21, STAT5A, NFKBIA, HIVEP2, PMAIP1, TRAFD1, IFIT3, DCUN1D3, TNFAIP3, TGM2, CXCL10, PML, CLEC2B, CASP10, CSF1, TRIP10, BST2, IFIT1, SPSB1, ADAMTS9, CCDC194, BIRC3, PLSCR1, TRIB3, TRIM21, BCOR, PTPN1, SERTAD1, CCL4, ISG15, DET1, RIPK2, ATF3, SLCO4A1, HBB, TIFA, NR4A3, PFKFB3, USP18, CD274, SOCS1, ICAM1, RIGI

Column: 12974_2023_3002_MOESM9_ESM.xlsx-shared_and_unique_DEGs-kidney_brain_up
Genes (105): MASP2, CHAC1, MAPKAPK2, EPHA2, BATF2, PLOD1, PPRC1, TRIM47, GADD45A, MADCAM1, OAS1, ZFP36, TNFAIP1, RHBDF2, SLC25A25, IL10RB, BDKRB2, HDAC4, GPR4, B4GALT1, GNAT1, SLC27A3, IL4R, RIPK1, ATP1A1, PLAUR, RHOJ, SELP, BATF3, CXCL11, TCIRG1, IFIT2, STC2, CCNL1, TEAD3, TRIM16, EMILIN2, ARID5A, MAST4, TFPI2, RNF122, SLC20A1, NUAK2, FOSL1, BCL2L14, CXCL9, OAS2, CSRNP1, IER2, KDM6B, HLA-DOB, LAMA4, TIMP1, CEMIP2, IRF2BPL, F3, SPRY2, IER3, PGM2, CXCL2, PLAGL2, FAM111B, ADAMTS1, VCAM1, FOSL2, FAM110C, PLEKHS1, NFYA, FILIP1L, TRIB1, STX11, SUSD6, TUBB6, MXD1, MAP3K14, SEMA7A, PNKD, PTGS2, HSPA5, ZNF217, RDH10, BTG2, OSMR, ETS2, SOD2, SIX4, TEAD4, THBS1, XBP1, RMC1, CCL2, IL6, ADAMTS4, CSF3, NFIL3, GCH1, RNF19B, NOCT, SOCS3, IRF8, ZSWIM4, SP1, DEPP1, MAP3K8, TNFSF9

Column: 12974_2023_3002_MOESM9_ESM.xlsx-shared_and_unique_DEGs-blood_brain_up
Genes (25): STARD8, UVRAG, UBE2G1, TIAM2, USPL1, SEMA4C, PIM3, PLEKHG1, ANK1, BMAL1, KEL, RUNX3, CAMSAP2, SHD, TRAF1, LRRC32, CIITA, CACNA1I, VEGFA, STIL, PPM1D, KANSL1, PHLPP2, IRF4, AKAP12

Column: 12974_2023_3002_MOESM9_ESM.xlsx-shared_and_unique_DEGs-blood_kidney_up
Genes (440): ASNS, DENND4A, B2M, CD200, CYLD, LHFPL2, CCT7, SARS1, FXR1, KYNU, GNB1, MARCKSL1, VPS37B, LACTB, PNRC1, RHOH, FAM53C, CCT3, HMBOX1, PTK2, TNIP3, ACAT2, CRISP3, FRYL, SWT1, RBBP6, DUSP4, MAFK, SPMAP1, NBN, RBBP8, LGALS3BP, DNAJB6, NPAT, SAMHD1, CALR, SETD2, SERTAD2, PLEK, STAT4, NAB1, DAXX, MX1, GABPB1, GBP1, TCP1, MDN1, HNRNPH2, ZBTB11, PHF6, SUSD3, GPBP1L1, RMI1, IL1A, ELL2, DUSP16, IFI44, PPP1R15A, PTGES3, PLEK2, LTA, HNRNPA2B1, NKX3-1, PSMA2, MFHAS1, APLF, ZBTB10, TRIM56, ZC3HAV1, PELO, TMEM268, ADGRG6, ITGA2, USP15, ZHX2, MCM10, HBEGF, REM2, TANK, GKAP1, C5, PROSER1, ABL2, CHD1, GMPS, IDO1, H2AZ1, C3orf38, TICAM1, MAX, ATF4, TBPL1, UBR1, CCT4, WARS1, GARS1, RCN1, TNFRSF4, CDK17, GPATCH2L, CDK8, ELF1, CBLB, IRF9, TTF2, TRAF3, SLC22A16, CCDC71L, PSMA3, TRIM14, PARP8, CYP27B1, HSP90AB1, NAMPT, PSMG1, STRN3, SEC24D, ANKRD12, ANKHD1, CCL3L1, UBE2H, SP140, TBC1D22B, PSMB9, SUPT4H1, CD80, TAF2, LENG9, NCK2, IRF2, SRXN1, TSPAN31, TAP2, RABGEF1, RFESD, RGS16, HSPA4, PHLDA1, MAP4K4, PSME2, HMGCR, RNF103, GADD45G, TMEM131, PITPNC1, XIAP, PAIP2, PSMB8, ESCO1, USP6NL, UBE2L6, PSMD10, CHMP7, OTUD4, VCPIP1, JUN, SAT1, AREG, SNX10, BCL2A1, PARP12, NDEL1, NAA50, NLRC5, LMNB2, ACOD1, FLNB, INTS6, PPID, UBE2D3, NMI, RNGTT, POLD3, PSMA5, ARG1, TP53, AARS1, SLC7A1, NEMP2, BIRC2, UBE2S, MARCHF5, AHSA1, TARS1, AFTPH, UPF2, ARIH1, TNIP2, CEP44, ITPR2, PLCD4, CCT6A, HSPE1, TUBA8, IL4I1, FLYWCH2, STAT1, GTPBP2, CDHR4, SHFL, CCDC117, RCC2, TLK2, NUPR1, HAX1, PARP9, CCDC6, CEP350, DMXL1, LAG3, SERTAD3, TENT5C, PSME4, NCOA7, COQ10B, EIF2S2, RNASEH2B, GRAMD2B, MICAL3, ENTPD4, PDCD1LG2, RSRC2, MARK3, FAS, TAPBP, OPTN, MYC, CCT8, GBP2, PNP, PDE12, IFI44L, GPBP1, BAG2, PAPOLA, PIK3R1, ILRUN, CDC42EP2, HSH2D, EDF1, PMEPA1, ARF4, OSM, PGAM5, MAP2K3, TMEM140, MARF1, TAF4B, PELP1, CLU, HUWE1, IL21R, MORF4L2, UBQLN1, PPP2CB, NUP98, GPR171, FOXP4, RNASEL, TPT1, ZFP2, SMNDC1, SNCG, SNAPC1, HERC4, MYCBP2, FUBP1, TSC22D2, NARS1, CCL5, LIPG, BRD4, EIF2AK2, HSPB1, FOXS1, BCAS2, POPDC2, STK17A, ABTB2, TNFSF18, CEP120, CNOT4, DHX58, PTK2B, CKS2, NUDC, MOV10, BAG3, STX17, SLC6A9, CCT5, GCLM, TRPM6, ADAR, NDST1, LONRF1, CD2AP, IFIT5, UBA7, RHBDD1, STAT2, SLC25A28, TOR3A, CACYBP, ACHE, CHORDC1, KCNK5, NUP153, SETX, HNRNPH3, ATP11C, ABCB7, REL, HSPD1, SH3GLB1, B3GNT2, ITSN1, CLSPN, GPX1, STOML3, STAT3, NSD3, XAF1, SHQ1, IGF1R, ZFAND2A, GNA13, SLC38A2, FBXO39, CHMP5, SDF4, NOPCHAP1, BATF, DUSP10, TGIF2, NFKBIB, SMG1, LAP3, RFX5, COX17, CNPY2, POLR2A, CMTR1, CD47, ABCA1, MARCHF8, TRANK1, RAB12, APLP2, ELK4, N4BP1, SMAGP, PARP11, MORC3, INPP1, IL2RG, NUCB1, NUFIP2, SYS1, TMOD1, CARS1, KANSL1L, ANKFY1, TRA2B, COXFA4L3, TIA1, SLC12A4, FCHSD2, P4HA2, ARID5B, AVIL, PCBP1, CREG1, FUNDC1, GHSR, UGCG, RPAP3, PPP1R15B, ATAD1, SMAD3, DTX3L, CNP, AGO2, NATD1, DNAJB4, PNPT1, SLC41A2, LPIN2, CGAS, RESF1, ANKMY2, MAP3K5, VPS37C, NUP50, GSAP, RAB21, UBC, EIF1, RIOK3, TMEM243, SLC71A1, HSP90AA1, GHITM, TSPYL2, CYTH1, CEP95, RETN, CXCL8, HIVEP1, ATG4A, BACH2, SLC5A3, GGH, MAT2A, TNFAIP6, RELA, UBB, USP42, UBE2B, RASGEF1B, TRIM25, PDGFA, NT5DC3, EFCAB5, PPA1, ATP10D, NLGN3, RLF, HES4, EIF1AD, TMEM62, LCAT, HYPK, SAP30L, GPRIN1, ICAM4, TRA2A, CSRNP2, SFMBT2, MAN1A1
